Paper: PMC3876710
Gene lists read by software from the paper's tables and supplementary files (Rummagene). Names were converted to human gene symbols, whatever the organism studied; row order is not kept.

Column: MI2013-137629.pdf-17-HIST1H2BM
Genes (5): NIBAN1, MKI67, ARHGAP11B, CD177, OR2M5

Column: MI2013-137629.pdf-18-Unnamed_0
Genes (6): TOP2A, PFKFB3, H3C7, DTL, H3C12, PSG8

Column: 137629.f1.pdf-0-Gene
Caption: The complete list of differentially expressed genes, both upregulated and downregulated (FC ± 1), is shown in Supplemental Tables 1 and 2  Click here for additional data file
Genes (42): ACTR6, SELENOH, AKR1A1, AMY2A, ARL3, C12orf57, METTL25, ACBD6, ATP5PO, AIMP2, BORCS7, ADH5, BLVRA, ALDH1A1, ANKRA2, ADI1, ANAPC11, PGGHG, ALG5, ALKBH7, ATP5F1A, AGA, SMCO4, BRI3, TMEM258, APOBEC3G, ACAD11, AAMP, ANG, ACYP1, BST2, C12orf75, AASDH, BUD31, AMY1A, ATG4C, ATP5MF, BRK1, ATP5IF1, MPC2, AMY2B, ATP6V1D

Column: 137629.f1.pdf-1-C14orf166
Caption: The complete list of differentially expressed genes, both upregulated and downregulated (FC ± 1), is shown in Supplemental Tables 1 and 2  Click here for additional data file
Genes (46): CAPG, ADPRM, SMDT1, CHCHD1, HPF1, TRAPPC13, LAMTOR4, SMIM19, CD163, CCDC28A, UQCC5, CD3D, CCNB1IP1, TMA7, CALM2, CAMLG, MIX23, ANXA2R, ZNG1E, TMEM267, CCL4, SMIM20, CCL4L1, CENPW, CHCHD2, C1orf54, RSRP1, CAT, CCT6A, CD1C, CCDC167, PEX39, CD63, ZNG1A, CD79B, CDK5RAP3, COA6, ERMARD, CD27, ABRACL, SVBP, CCT4, PLGRKT, CD79A, CFDP1, ATP5MJ

Column: 137629.f1.pdf-2-CIRBP
Caption: The complete list of differentially expressed genes, both upregulated and downregulated (FC ± 1), is shown in Supplemental Tables 1 and 2  Click here for additional data file
Genes (47): DDAH2, CYB561D2, CNIH4, CLEC2B, ESD, COX16, DYNLT3, EBPL, CYCS, CMC1, CYB5A, COA5, CLEC12A, DYNLT1, COPS4, COMMD3, EEF1B2, EIF1B, ETFA, COX17, CMC2, DAXX, COX8A, COX6C, EIF4E2, COX7A2, COMMD8, EXOSC7, COMMD6, CST3, CLEC4A, COPS5, CWC15, COX7C, COMMD1, ECHDC1, COX14, COX5B, COX6B1, CLC, EMG1, CSTA, CLEC10A, COX7B, DECR1, EMP3, CPVL

Column: 137629.f1.pdf-3-FAM103A1
Caption: The complete list of differentially expressed genes, both upregulated and downregulated (FC ± 1), is shown in Supplemental Tables 1 and 2  Click here for additional data file
Genes (49): H3-3A, FKBP3, IL32, ITGB1BP1, HLA-DMA, ING2, HNRNPA1, IL3RA, HLA-DRB3, IFT25, HMGN1, HLA-DRB4, KLHDC10, GSTO1, KRTCAP2, LAMTOR5, FNTA, H2AZ1, FAM162A, GRAP, CCNQ, KYNU, KLRB1, FCGRT, HDC, HSPE1, HTATIP2, HMGN3, ITM2A, GZMK, HEBP1, LAMTOR2, IFI27L2, HSD17B8, HSD17B10, SMIM11, GABARAPL2, GTF2H5, HMGB2, ABHD17A, ITPA, NOP53, HNRNPH3, GGTA1, HBB, HSD17B11, GTF2A2, GIMAP2, LDHB

Column: 137629.f1.pdf-4-LGALS1
Caption: The complete list of differentially expressed genes, both upregulated and downregulated (FC ± 1), is shown in Supplemental Tables 1 and 2  Click here for additional data file
Genes (42): MGST2, MRPS25, MS4A3, MITD1, MRPL13, MRPL21, MNDA, MRPL33, MCTS1, LRRN3, NAA20, MED7, NDUFA8, SLC61A1, NDUFA9, MS4A1, LSM5, MRPS31, MEGF8, METTL3, LPAR6, MPPE1, MRPL39, LTB, NDUFA1, NDUFA2, MRPS33, MRPS30, MDP1, MGST3, MED27, MRPL53, LSM6, MRPL52, MRPL20, NAA38, MED4, MRPS23, LGALS2, MRPL51, LSM3, MS4A6A

Column: 137629.f1.pdf-7-NDUFAB1
Caption: The complete list of differentially expressed genes, both upregulated and downregulated (FC ± 1), is shown in Supplemental Tables 1 and 2  Click here for additional data file
Genes (47): POP5, NIPSNAP3A, POLR2H, NFU1, PRDX1, NTPCR, NDUFS4, PEBP1, POMP, NDUFB10, OAT, NDUFB4, POLR2F, PPIE, PPP2R3C, PIN4, NGLY1, PRSS23, PARL, NEDD8, NDUFC1, PARG, PIM3, NUDCD2, NDUFS5, POLR2J, PFDN6, NDUFS6, NDUFB9, PMPCB, NDUFV2, PFDN4, PDHB, OCIAD2, NPRL2, NDUFB2, NSMCE1, POLE4, NDUFC2, POLR2I, NDUFB6, PPWD1, PPP1R7, NOSIP, PF4, PIH1D1, PANK2

Column: 137629.f1.pdf-11-PSMA2
Caption: The complete list of differentially expressed genes, both upregulated and downregulated (FC ± 1), is shown in Supplemental Tables 1 and 2  Click here for additional data file
Genes (45): SCOC, RABGGTB, RPL22L1, RPL22, SARNP, SAT2, PSMA7, RPS25, S100A9, PSMC5, S100A4, RASA4, PSMB1, RAB24, RWDD3, RPL13, SCO2, RAB32, RPAIN, RPS29, SCNM1, PSMD9, PSMA3, PSMD6, S100A6, RPL39L, RBX1, PSMC6, RBM8A, RPL31, RPL26, SDF2L1, SDF2, RPS5, RPL15, RPS26, RPS7, QPCT, RPS10, PSMB10, RPL32, PSMA5, REEP3, RBP7, RPL10A

Column: 137629.f1.pdf-12-SDHB
Caption: The complete list of differentially expressed genes, both upregulated and downregulated (FC ± 1), is shown in Supplemental Tables 1 and 2  Click here for additional data file
Genes (39): SPINT2, TECR, STYXL1, EMC3, SLC7A7, SNRPD1, SYF2, SMAD2, TIMM10, TIMM13, TIMM8B, SOD1, TIMM17A, ELOC, SNRPN, TATDN1, STARD3NL, TAF9, SSBP1, SURF1, SERPINI1, SPCS2, DYNLT2B, SNRPE, SEC61G, SFT2D1, SPAG7, SF3B5, SPTSSA, STX8, SNRPF, SF3B6, SNX17, THOC7, SNRPG, SRI, TBCA, TIMM9, SRSF7

Column: 137629.f1.pdf-15-TMEM126A
Caption: The complete list of differentially expressed genes, both upregulated and downregulated (FC ± 1), is shown in Supplemental Tables 1 and 2  Click here for additional data file
Genes (37): WRAP53, U2AF1L4, VSTM1, TTC32, TMEM147, TMEM126B, TPRKB, TMEM205, TXNL4A, TMX2, ZFAND1, ZNF622, TMEM14A, UQCRH, TMEM203, UFC1, TXNDC9, TMEM208, ZNF277, TRAPPC6A, ZNF22, VAMP8, ZMAT2, UQCRQ, YBEY, TMEM141, TMEM14C, SKIC8, UBE2E3, TOMM7, TMEM60, ATP5MK, TRMT61B, TSPO, UQCRFS1, TST, UNC50
